Source: Rummagene, which extracts columns of genes from supplementary tables. Genes are given as human symbols even where the study used another organism, and not in the table's order.

Genes (18): A2ML1, AZU1, C3, DEFA3, EPPK1, EPX, HLA-DRB1, IGLL5, KRT79, LCN2, PDIA3, PKP1, PRDX1, S100A8, S100A9, SBSN, SERPINB12, SERPINB4
Column: DataSheet_1.docx-0-Inflammation_related_14
Caption: of 38 proteins during the final stages of mTEC maturation ( Figure 1 ; **Table S1**)  Click here for additional data file

Genes (17): COX6C, GDA, LCP1, LMNB2, PDIA3, PPIB, RAB11A, RAB11B, RAB6A, RPL10A, RPL7A, RPS11, RPS13, RPS9, SERPINA1, SLC25A3, SLC25A5
Column: DataSheet_1.docx-0-Protein_synthesis_transport_folding_9
Caption: of 38 proteins during the final stages of mTEC maturation ( Figure 1 ; **Table S1**)  Click here for additional data file

Genes (17): COL6A1, COL6A2, COL6A3, CPSF6, FBL, H1-3, HNRNPA3, HNRNPAB, HNRNPF, MATR3, NONO, PRKDC, SMC1A, TGFBI, TMPO, TNC, TRIM28
Column: DataSheet_1.docx-1-Nuclear_proteins_23
Caption: of 38 proteins during the final stages of mTEC maturation ( Figure 1 ; **Table S1**)  Click here for additional data file

Genes (21): DDX17, DHX9, DNAJC8, EIF4H, FH, H1-2, H2BC21, H3C15, HMGB2, HNRNPA0, HNRNPA1, HSP90AB1, PARP1, PFKL, RPL35, RPS15, SLC25A5, TARDBP, TCP1, TLN1, VCP
Column: DataSheet_1.docx-1-Unnamed_1
Caption: of 38 proteins during the final stages of mTEC maturation ( Figure 1 ; **Table S1**)  Click here for additional data file

Genes (19): CTNNA1, CTNND1, GPNMB, H1-2, H2AC14, H2BC15, H2BC21, H3-7, H3C15, H4C1, HNRNPC, HNRNPU, ILF2, LMNA, MACROH2A1, MATR3, PKP1, PRKDC, XRCC6
Column: DataSheet_1.docx-2-Nuclear_proteins_15
Caption: of 38 proteins during the final stages of mTEC maturation ( Figure 1 ; **Table S1**)  Click here for additional data file

Genes (18): AHNAK2, ATP5F1A, COL6A1, COL6A2, COL6A3, COL7A1, CYB5R1, EPRS1, GPNMB, HSPD1, PRDX1, PRDX6, RPL22, RPL7A, RPS13, RPS15A, SLC25A5, SPTBN2
Column: DataSheet_1.docx-2-Collagen_connective_tissue_ECM_4
Caption: of 38 proteins during the final stages of mTEC maturation ( Figure 1 ; **Table S1**)  Click here for additional data file

Genes (11): A2ML1, ASPRV1, BLMH, CASP14, DSC1, EPPK1, GSDMA, HAL, SERPINB12, SERPINB3, TGM3
Column: DataSheet_1.docx-3-Skin_development_differentiation_11
Caption: of 38 proteins during the final stages of mTEC maturation ( Figure 1 ; **Table S1**)  Click here for additional data file

Genes (6): ATP6V0C, AZGP1, CAT, HBA1, LTF, PGAM1
Column: DataSheet_1.docx-3-Others_6
Caption: of 38 proteins during the final stages of mTEC maturation ( Figure 1 ; **Table S1**)  Click here for additional data file

Paper: PMC8050345
